Gene lists read by software from the paper's tables and supplementary files (Rummagene). Names were converted to human gene symbols, whatever the organism studied; row order is not kept.

Genes (16): CASP3, BMP4, ADGRE1, EZH2, CEBPA, EBF2, GAPDH, UCP1, COL1A1, TMEM26, PPARG, PRDM16, PTGS2, HPGD, ZNF423, BMP2
Column: pbio.3000739.s023.docx-1-Transcript
Caption: 3-month-old mice was performed as described previously [22] and is described in detail in **S1 Text**  Supplemental Methods.(DOCX)  Click here for additional data file

Paper: PMC7793290
